Gene lists read by software from the paper's tables and supplementary files (Rummagene). Names were converted to human gene symbols, whatever the organism studied; row order is not kept.

Genes (116): AAK1, ACTA1, ACTB, ACTG1, ACTN1, ACTN2, ACTN3, ADD1, ALDOA, ANK2, AP1B1, AP2A1, AP2A2, AP2B1, AP2M1, ATP1A3, ATP5F1A, ATP5F1B, ATP6V0A1, ATP6V0D1, ATP6V1A, ATP6V1B2, ATP6V1C1, ATP6V1E1, CALM1, CAMK2A, CKB, CKMT1A, CLTA, CLTC, CNP, CNTN1, CSNK2A1, CYC1, DCTN2, DLAT, DNM1, DPYSL2, DYNC1H1, EEF2, EIF5A, EPB41, GLUD1, GNAI1, GNAI2, GNAI3, GNAO1, GNB1, GNB2, HBA1, HBB, HK1, HSP90AA1, HSPA8, IDH3A, L1CAM, LYN, MAP2, MAPK1, MAPK8IP1, MBP, NAPA, NCAM1, NDUFA10, NDUFS3, NEFL, NRCAM, NSF, OPA1, PACSIN1, PFKL, PFKM, PHB1, PKM, PLCB1, PPIA, PPP3CA, PPP3CB, PRKCA, RAB3A, RIMS1, S100A13, SEPTIN3, SEPTIN5, SEPTIN7, SH3GL2, SNAP25, SPTAN1, SPTBN1, SPTBN2, STX1A, STXBP1, STXBP2, SYN1, SYN2, SYNJ1, SYT1, SYT2, THY1, TPM1, TUBA1C, TUBA4A, TUBB2A, TUBB3, TUFM, UQCRC2, VAMP2, VCP, VDAC1, VDAC2, VPS35, VSNL1, YWHAB, YWHAE, YWHAH, YWHAZ
Column: v1.xml-Table_1-Gene_Name_Entrez_Gene

Paper: PMC2766278
